Paper: PMC8176441
Source: Rummagene, which extracts columns of genes from supplementary tables. Genes are given as human symbols even where the study used another organism, and not in the table's order.

Column: JEM_20201354_TableS2.xlsx-Table_1B-Unnamed_5
Caption: Sal/Alt, Alt/− versus Sal/−, and Sal/− versus Alt/Alt are shown in Table S1 and **Table S2**  shows top de novo and known motifs for Alt/− versus Sal/− and Sal/− versus Alt/Alt  Click here for additional data file
Genes (5): BATF, DMRT3, JUND, RUNX1, STAT6
